Paper: PMC10790498
Source: Rummagene, which extracts columns of genes from supplementary tables. Genes are given as human symbols even where the study used another organism, and not in the table's order.

Column: 12916_2023_3240_MOESM1_ESM.docx-0-Closest_gene
Genes (22): ADAM19, ADGRG6, AGER, ARMC2, CFDP1, CHRNA5, CYP2A6, DSP, EEFSEC, FAM13A, GSTCD, HHIP, HTR4, MTCL1, PID1, RARB, RIN3, SFTPD, SGF29, TET2, TGFB2, THSD4
